Paper: PMC6764142
Gene lists read by software from the paper's tables and supplementary files (Rummagene). Names were converted to human gene symbols, whatever the organism studied; row order is not kept.

Column: 12967_2019_Article_2068.nxml--mRNA
Caption: coefficients weighted in the multivariate Cox regression were as follows: survival risk score = (3.00**4**)  Multivariate Cox regression analysis of 6 lncRNAs associated with overall survival in LUAD patientsFOXE1HOXB13-AS1_2VMO1HIST1H3FAJ003147.8ASXL3
Genes (98): NEFH, IRX1, ZNF880, ZNF728, GSTM1, NQO1, ZNF582, KCNE3, KLHDC9, S1PR1, CCDC8, TBX4, SULT1C4, ZNF300, IRX2, ZNF879, ASCL1, RASSF10, ZNF334, ZNF69, HORMAD2, H3C6, KRT20, HOXB2, TCP11, GBP4, TIE1, PLSCR4, TMEM88, AQP1, GKN2, SP8, ZNF502, LRRC4, NR0B1, RAB34, SPDYC, ZNF43, BST2, COX7A1, MPV17L, CCDC181, LYZ, HCAR1, USHBP1, CFTR, FES, IFNLR1, PLAU, ECSCR, EFS, MUC13, ZNF454, TK2, B3GALT2, ZNF471, PPP1R14D, ZNF492, ITPRIPL1, GALM, SRPX2, ZNF418, PIGR, SULT4A1, DAPP1, PRR19, LRATD1, ACTRT3, WBP2NL, ERN2, F2RL1, MAGEB2, PRICKLE4, OXT, ZNF701, RABGGTB, CYB5A, ZNF382, SYCP2, AGR2, ELF3, GIPC2, TMEM63A, POPDC1, ZSCAN1, CLDN8, ZNF257, ZNF677, TUSC1, GSTM5, ARHGDIB, ZNF578, SPMAP1, ART4, RPL7A, ACVRL1, LRRIQ4, ZSCAN23
